Source: Rummagene, which extracts columns of genes from supplementary tables. Genes are given as human symbols even where the study used another organism, and not in the table's order.

Genes (8): CCL2, IL10, IL13, IL18, IL2, IL5, IL7, VEGFA
Column: 41398_2026_4359_MOESM1_ESM.docx-2-Analyte

Paper: PMC13739911
